Gene lists read by software from the paper's tables and supplementary files (Rummagene). Names were converted to human gene symbols, whatever the organism studied; row order is not kept.

Genes (31): ATP2A2, BBX, BMP3, CDK6, CPEB2, DENR, DMD, FGF5, FTHL17, HABP2, HSP90AB1, IGF1, KITLG, KRT71, MITF, MSX1, NFIA, NRG3, NRIP1, OXR1, PADI4, PDGFRL, PHF8, PKD1L1, RCL1, RSPO3, RUNX3, SMAD2, SPTBN2, TAFA1, TRPC5
Column: pgen.1002316.s012.docx-0-example_genes
Caption: more SNPs are presented in Table 2 and the complete list is presented in **Table S4**  Single-SNP FST. SNPs with minor allele frequency >0.15 and FST>0.55. Nearby SNPs <500kb are clustered into regions.(DOCX)  Click here for additional data file

Paper: PMC3192833
